Paper: PMC11461535
Gene lists read by software from the paper's tables and supplementary files (Rummagene). Names were converted to human gene symbols, whatever the organism studied; row order is not kept.

Column: jbr-38-5-451.nxml-Table_1-Genes
Genes (7): CEBPA, AGPAT1, GAPDH, DLK1, FAS, PPARG, SCD
